Paper: PMC6363229 (part 3 of 9)
Source: Rummagene, which extracts columns of genes from supplementary tables. Genes are given as human symbols even where the study used another organism, and not in the table's order.

Column: pone.0211773.s004.xlsx-D90_vs_D90_K_vs_J_S4h-Table_S4h_Differentially_expressed_genes_between_Kashmiri_and_Jersey_cattle_at_mid_lactation_D90_vs_D90
Genes (1285): A2M, ABCA1, ABCA10, ABCA13, ABCA3, ABCG2, ABLIM1, ACACA, ACER3, ACKR3, ACOD1, ACOX2, ACSS2, ACTR3, ACVR1B, ACVR2B, ACVRL1, ADAM19, ADAM8, ADAMTS10, ADAMTS2, ADCYAP1R1, ADD3, ADGRE3, ADGRE5, ADGRF1, ADGRG3, ADGRG5, ADGRL1, ADM, ADORA2A, AFAP1L2, AFDN, AFF3, AGFG2, AGTRAP, AK4, AKT2, ALAD, ALCAM, ALDH5A1, ALDOA, ALOX5AP, ALPK1, AMOTL1, AMPD3, ANK3, ANKRD22, ANKRD33B, ANKRD37, ANTXR2, ANXA1, ANXA4, ANXA6, AP1M2, APBA1, APOLD1, AQP3, AQP9, ARAP2, AREG, ARG2, ARHGAP21, ARHGAP22, ARHGEF11, ARHGEF16, ARHGEF2, ARHGEF3, ARHGEF7, ARL14EP, ARL4D, ARMCX2, ARPC5L, ARPP21, ARRB1, ARRDC4, ASB11, ASB2, ASF1B, ASPA, ASRGL1, ASS1, ATP13A3, ATP1A1, ATP2A3, ATP2B1, ATP2B2, ATP2C2, ATP5F1A, ATP6V0A1, ATP6V0B, ATP6V0E1, ATP6V1A, ATP6V1C1, ATP6V1E1, ATP8B2, ATP9A, AXDND1, AXIN2, AZGP1, B3GAT2, B3GNT6, B3GNT7, B4GALNT3, BACH1, BATF3, BAZ1A, BCAS1, BCL11B, BCL2A1, BCL2L1, BCL3, BCL6, BDH1, BEND5, BGN, BHLHE40, BICDL1, BICDL2, BID, BLVRA, BMP1, BNIP3, BRI3, BSPRY, BST1, BTBD3, BTG1, BTG3, BTRC, C12orf75, C1RL, C2orf80, C5AR1, CA8, CAB39L, CADM1, CALY, CAMK1D, CAMK1G, CAMSAP3, CAPG, CAPN10, CAPRIN2, CARD11, CASP4, CASS4, CASZ1, CATIP, CAVIN1, CBLB, CBX4, CBX6, CCDC102A, CCDC112, CCDC146, CCDC149, CCDC57, CCDC80, CCL14, CCL16, CCL17, CCL2, CCL22, CCL24, CCL4, CCL8, CCND3, CCR4, CCR9, CCRL2, CD14, CD163, CD164, CD2, CD226, CD247, CD27, CD274, CD28, CD300E, CD3D, CD3E, CD3G, CD4, CD40, CD40LG, CD5, CD55, CD6, CD63, CD68, CD69, CD7, CD79A, CD82, CD83, CD86, CD8A, CD8B, CDA, CDADC1, CDC25B, CDC42EP1, CDC42EP4, CDC50B, CDCA7, CDH16, CDH24, CDHR2, CDIN1, CDKN2C, CDON, CELF3, CENPM, CEP72, CH25H, CHLSN, CHN2, CHST1, CHST11, CHST15, CHST2, CHST3, CIART, CIT, CITED4, CKS2, CLCN7, CLDN1, CLDN3, CLDN7, CLEC12A, CLEC4D, CLEC5A, CLIC2, CLIC5, CLMN, CNDP2, COL11A2, COL18A1, COL6A3, COL9A1, COXFA4, COXFA4L3, CPB2, CPTP, CR2, CREB1, CREB3L1, CREB3L3, CRISP3, CRISPLD2, CRTAC1, CRTAM, CRTC3, CRYAB, CSF1, CSF1R, CSF2RA, CSF3, CSRP2, CTLA4, CTSA, CTSC, CTSF, CTSH, CTSW, CTSZ, CTTNBP2NL, CUEDC1, CXCL12, CXCL13, CXCL16, CXCR3, CXCR6, CYBA, CYBB, CYFIP2, CYP27B1, CYRIA, CYTH4, DAB2, DAB2IP, DAG1, DAPK2, DAPP1, DCBLD1, DCSTAMP, DDIT4, DDT, DENND11, DENND1C, DENND2B, DEUP1, DGKA, DHRS3, DHRS9, DHX58, DLC1, DLEC1, DLG3, DMXL2, DNAJA4, DNAJB2, DNAJC12, DNASE2, DOCK4, DOK3, DPY19L3, DRAM1, DSE, DTNB, DUSP1, DUSP11, DUSP16, DUSP2, DUSP6, DUSP7, DYNLT1, E2F2, EBI3, ECE1, ECM1, EDN1, EDNRB, EEF1B2, EFHC1, EFHD1, EFHD2, EGLN3, EGR1, EGR2, EGR3, EHD4, EHF, EHHADH, EIF3E, EIF3H, ELAPOR1, ELF5, ELN, EMB, EMID1, EMILIN2, EMP1, EMP3, ENTPD2, EOMES, EPAS1, EPB41, EPB41L1, EPB41L4A, EPG5, EPHB3, EPOP, EREG, ERG, ERLIN2, ERO1A, ESYT1, ETNK2, ETS1, ETS2, ETV6, EVI2B, EVL, EXOC3, EYA3, F11R, F13A1, F2R, F2RL1, F3, F5, FABP3, FAM107A, FAM117A, FAM162A, FAM167A, FAM174B, FARP1, FAS, FASLG, FASN, FBRS, FBXL5, FBXO34, FBXO38, FCAMR, FCER2, FCGRT, FCHO1, FCHO2, FFAR2, FGD4, FGFBP1, FGL2, FGR, FHL2, FHL3, FKBP5, FLT1, FMNL1, FMNL3, FN1, FNDC3B, FNIP2, FOS, FOXO1, FRMD6, FSCN1, FXYD6, FYN, G0S2, GAB3, GABRR1, GAD2, GADD45B, GADD45G, GALC, GALM, GALNTL5, GAMT, GAPT, GARIN4, GATA3, GBE1, GCAT, GCK, GCSAM, GDF11, GDI1, GEM, GFI1, GGT5, GIMAP8, GM2A, GNAO1, GNAQ, GNG4, GNG7, GNS, GP2, GPAM, GPAT3, GPC1, GPCPD1, GPI, GPNMB, GPR132, GPR174, GPR4, GPR68, GPR84, GPRIN3, GPX3, GRAMD2A, GRAP2, GRB2, GRK3, GRK5, GRTP1, GSAP, GSDME, GSR, GSTM3, GTF2B, GUCY1B1, GYPC, GYS1, GZMM, H1-0, H1-10, H2AZ2, H2BC21, HAAO, HABP4, HBB, HBEGF, HCK, HCLS1, HDAC11, HEBP2, HEG1, HES4, HHATL, HHIPL2, HIF1A, HIP1, HIVEP3, HK2, HK3, HLF, HLX, HMOX1, HNMT, HOMER2, HOMEZ, HOPX, HPCAL1, HPN, HRH2, HSD3B7, HSH2D, HTR7, IBTK, IDO1, IER3, IER5L, IFI30, IFIT2, IFIT5, IFITM10, IFITM3, IFNAR1, IFNAR2, IFNG, IFNGR1, IFNGR2, IGF1R, IGFBP6, IKBKB, IKBKE, IKZF3, IL10RA, IL12RB1, IL12RB2, IL13RA1, IL15, IL16, IL17REL, IL1A, IL1B, IL1R1, IL1RAP, IL20RA, IL21R, IL22RA2, IL27RA, IL2RA, IL2RB, IL36A, IL9R, IMPDH2, INHBA, INPP4B, INPP5B, IPMK, IQSEC1, IRAK2, IRF1, IRF5, IRF9, IRX1, IRX3, ISG15, ISM2, ITGA3, ITGAE, ITGAM, ITK, ITM2C, JAG1, JAK2, JMY, JUN, JUNB, KAT6A, KCNF1, KCNJ2, KCNK1, KCNK17, KCNK5, KCNK6, KCNN3, KCNQ5, KCNT1, KCP, KHDRBS3, KIAA1671, KIF22, KIF3C, KIFC3, KIR2DS1, KIT, KLC2, KLF10, KLF4, KLF7, KLHL15, KLHL25, KLHL40, KLRG1, KLRK1, KRT18, KRT19, KRT24, KRT7, LAG3, LALBA, LAMB3, LAMP1, LAMP2, LAMTOR3, LAT, LAX1, LBH, LBP, LCK, LDAF1, LDHA, LDLRAD3, LDLRAD4, LDLRAP1, LEF1, LIMK1, LIMK2, LITAF, LMNB1, LONRF3, LPCAT2, LPCAT4, LPO, LRFN1, LRIF1, LRP1, LRRC1, LRRC20, LRRC8C, LRRK2, LTB4R, LTBP1, LTBR, LY6E, LY96, LYN, LYPD8, MADCAM1, MADD, MAF, MAFB, MAFF, MALT1, MANSC4, MAOA, MAP1A, MAP3K8, MAPK11, MAPK4, MAPK6, MARCKS, MARCKSL1, MB21D2, MBOAT1, MBOAT7, MCEMP1, MCM3, MCM5, MCM6, MCOLN3, MCTP2, MEF2A, MEFV, MEGF9, METTL27, MFGE8, MFSD1, MFSD12, MGAM, MGLL, MICAL3, MICU1, MID1, MIER3, MITF, MKNK1, MLLT3, MLXIP, MMP14, MMP25, MMP9, MN1, MOB3C, MORC3, MORN4, MPO, MR1, MRC1, MRC2, MREG, MS4A7, MS4A8, MSLN, MTCL1, MTMR12, MTURN, MUC1, MUC15, MUC20, MX2, MYD88, N4BP2L1, NAB1, NACC2, NAIP, NARS2, NASP, NCALD, NCEH1, NCF1, NCF4, NCLN, NCOR2, NCR3, NDRG1, NDRG4, NDUFB10, NEBL, NEDD9, NEFH, NFAT5, NFATC2, NFE2, NFIB, NFIL3, NFKB1, NFKB2, NFKBIA, NHSL2, NIBAN1, NINJ1, NIPAL1, NIPAL2, NLRC4, NLRP1, NLRP12, NLRP3, NOCT, NOP53, NOS2, NOTCH2, NPDC1, NQO2, NR4A2, NRG1, NRN1, NRP1, NSMCE4A, NUCB2, NUP210, NXN, NXPE4, NXPH4, OAF, OASL, OCSTAMP, OLFM4, OLR1, OPTN, ORMDL3, OSBPL10, OSBPL11, OSBPL8, OSM, OVOL2, P2RX7, P2RY10, P2RY12, P2RY14, P4HA1, PACS1, PAH, PAIP2, PALM2AKAP2, PAM, PAPSS2, PARM1, PARP1, PARP3, PARP8, PCBD1, PCBP1, PCDH1, PCMTD2, PCYT1A, PDCD1, PDCD4, PDE4B, PDK2, PDK4, PDLIM1, PDP2, PDPN, PDXK, PEAK3, PELI1, PER1, PFDN5, PFKL, PGAM1, PGK1, PGM2, PGS1, PHACTR1, PHACTR2, PHC1, PHGDH, PIAS1, PIGL, PIGR, PIK3IP1, PIK3R1, PIM1, PIM2, PINLYP, PKIB, PLA2G5, PLA2G6, PLA2R1, PLAGL2, PLAU, PLAUR, PLBD1, PLBD2, PLCG1, PLCL2, PLEK, PLEKHB1, PLEKHB2, PLEKHD1, PLEKHF1, PLEKHO1, PLK2, PLOD1, PLOD2, PLXDC1, PLXDC2, PLXNA1, PLXND1, PMEPA1, POLB, POR, PPA1, PPBP, PPP1R14A, PPP1R15A, PPP1R16B, PPP1R3B, PPP1R3C, PPP1R3G, PPP1R9A, PPP3CA, PRDM1, PRDX1, PRDX5, PREX1, PRF1, PRKAR1B, PRKCD, PROM1, PRSS21, PSEN1, PSMG4, PSTPIP2, PTAFR, PTGS2, PTH1R, PTHLH, PTPN5, PTPN6, PTPN9, PTPRCAP, PTPRE, PTX3, PVRIG, PXN, QSOX1, RAB13, RAB15, RAB20, RAB25, RAB31, RAB32, RAB33A, RAB37, RAB39B, RAB8B, RACK1, RADIL, RALB, RAP2C, RAPGEF1, RARA, RARB, RASAL1, RASEF, RASGRP4, RASL11A, RASSF2, RBBP8NL, RBKS, RBM47, RBPMS, RCAN2, RCN3, RDH11, REEP6, RETN, RETREG1, RGL1, RGS1, RGS19, RGS2, RGS3, RHBDF2, RHOD, RHOG, RHOH, RHOU, RHPN2, RIDA, RILPL2, RMND5A, RNASE10, RNASE6, RND1, RNF13, RNF149, RNF19A, RNF19B, ROGDI, RORA, RPL12, RPL14, RPL18, RPL19, RPL26, RPL29, RPL32, RPL34, RPL36, RPL37, RPL37A, RPS13, RPS15, RPS18, RPS19, RPS25, RPS26, RPS27, RPS27A, RPS29, RPS3, RPS3A, RPS5, RPS6, RPS6KA6, RPS9, RRAD, RSPRY1, RUBCNL, RUNX1, RUNX3, RXRA, S100A12, S100A8, S100A9, S100B, SACK1F, SAMD3, SAMD9, SATB1, SBNO2, SCARB1, SCARF1, SCIN, SCML4, SCN1B, SCN2B, SCNN1D, SCNN1G, SCPEP1, SDC2, SDC4, SDCBP, SDS, SDSL, SELENBP1, SELL, SEMA4A, SEMA7A, SERPINB5, SERPINE1, SERPINE2, SERPING1, SERPINI1, SESN2, SETBP1, SFMBT2, SGK1, SH2D1A, SH2D2A, SH3BP1, SH3BP2, SH3BP4, SH3BP5, SHD, SHF, SHFL, SHMT2, SIDT1, SIRAL2, SIT1, SKAP1, SKAP2, SLAMF1, SLC11A1, SLC13A3, SLC13A5, SLC15A3, SLC16A12, SLC16A3, SLC16A6, SLC18B1, SLC22A16, SLC25A19, SLC25A21, SLC25A24, SLC25A53, SLC27A6, SLC2A1, SLC2A6, SLC2A9, SLC34A2, SLC37A3, SLC38A3, SLC44A1, SLC45A4, SLC46A2, SLC49A4, SLC4A7, SLC60A1, SLC66A2, SLC6A6, SLC7A4, SLC8B1, SLCO4A1, SLK, SMAD3, SMAP2, SMCO4, SMUG1, SMURF1, SNAI1, SNAPC1, SNTB1, SNU13, SNX10, SNX18, SNX24, SOAT1, SOBP, SOCS3, SOX10, SPAG9, SPATA3, SPATA6, SPI1, SPINT2, SPNS3, SPOCK2, SPON2, SPRED1, SPRED2, SPRY2, SPTBN1, SPTLC3, SPX, SRXN1, SSBP3, SSR2, SSR4, ST6GAL1, STAMBPL1, STAP2, STARD8, STEAP3, STEAP4, STIM1, STN1, STOM, STRA6, STRA8, STX11, STX2, STX4, STX6, STX7, SUN2, SUSD1, SUSD6, SV2A, SYK, SYN2, SYNE2, SYNE4, SYPL1, SYS1, SYTL3, TAF4B, TANK, TARS1, TASL, TAX1BP3, TBC1D10C, TBC1D23, TBC1D2B, TBC1D8, TBC1D9, TBX21, TBXAS1, TCF7, TCIRG1, TCN1, TCP11L2, TDRD7, TECTB, TEF, TENT5A, TENT5C, TESK1, TESPA1, TFAP2A, TFE3, TFEC, TFF3, TGFA, TGFBI, TGFBR3, TGM3, THBD, THBS1, THEMIS2, TIGIT, TIMP1, TIMP2, TIMP3, TINAGL1, TIPE1, TJP1, TLCD3B, TLDC2, TLE1, TLE5, TLR2, TLR4, TLR7, TMBIM1, TMC5, TMEM106A, TMEM120A, TMEM125, TMEM140, TMEM170B, TMEM171, TMEM179, TMEM204, TMEM229B, TMEM245, TMEM71, TMPRSS3, TMSB4X, TMTC4, TMUB1, TNFAIP6, TNFRSF11A, TNFRSF1A, TNFRSF8, TNFRSF9, TNFSF15, TNFSF9, TNIK, TNIP1, TNNT3, TNRC18, TOR3A, TP53RK, TP73, TPCN2, TPD52L1, TPI1, TPP1, TRAF1, TRAF3IP3, TRAF4, TREM1, TRERF1, TRIB1, TRIB2, TRIB3, TRIM2, TRIM31, TRIM46, TRIM56, TROAP, TRPC6, TRPM2, TRPV1, TSKU, TSPAN5, TSPAN6, TSPO, TSPYL2, TSPYL4, TTLL1, TTR, TUBA4A, TUBB6, TXK, TXNIP, TYK2, UAP1, UBASH3A, UBD, UBE2D1, UBXN8, UNC119, UNC5A, UPB1, UPP1, USP15, USP26, UXT, VASH1, VASP, VAT1L, VCAN, VDR, VEGFA, VGF, VIPR1, VLDLR, VMP1, VNN2, VOPP1, VSIR, VSTM1, VWCE, VWF, WDFY3, WDFY4, WNT11, WSB1, WWP1, XAB2, XAF1, XCR1, XKR8, XRCC1, XYLT2, YBX3, YIPF4, ZAP70, ZBTB4, ZBTB46, ZBTB47, ZC3H12A, ZC3H12C, ZC3H12D, ZDHHC18, ZEB2, ZFHX3, ZFP36, ZFPM1, ZFYVE28, ZMIZ1, ZNF263, ZNF292, ZNF385A, ZNF584, ZNF683, ZNF777, ZNF831, ZNRF3

Column: pone.0211773.s004.xlsx-D250_vs_D250_K_vs_J_S4i-Table_S4h_Differentially_expressed_genes_between_Kashmiri_and_Jersey_cattle_at_late_lactation_D250_vs_D250
Genes (1298): A2M, ABCA10, ABCA13, ABCA3, ABCA6, ABCA7, ABCB11, ABCG1, ABHD13, ABHD2, ABLIM1, ABLIM3, ABTB1, ABTB2, ACAA1, ACADSB, ACCS, ACOD1, ACOT9, ACP3, ACSL4, ACSL5, ACTN4, ACTR3, ACVR1B, ACVRL1, ADAM19, ADAM8, ADAMTS2, ADAMTSL4, ADAP1, ADAR, ADGRE3, ADGRE5, ADGRG3, ADORA2A, AFAP1L2, AFF4, AFTPH, AGAP2, AGTRAP, AIF1, AKAP13, AKIRIN2, ALCAM, ALOX5AP, ALPK1, AMPD2, AMPD3, ANKFY1, ANKRD11, ANKRD12, ANKRD22, ANKRD33B, ANKRD37, ANTXR2, ANXA1, ANXA3, AOAH, AP2B1, APH1A, APOBR, AQP9, AREG, ARHGAP15, ARHGAP29, ARHGAP9, ARHGEF2, ARHGEF3, ARID4B, ARID5A, ARID5B, ARIH2, ARL11, ARL14EP, ARL8B, ARPC2, ARRDC3, ARRDC4, ARSG, ASF1B, ASRGL1, ASTL, ASXL1, ATAD2B, ATF3, ATF6B, ATG16L1, ATG3, ATG4D, ATG9A, ATP10A, ATP11A, ATP13A2, ATP1A1, ATP1A3, ATP5PB, ATP6AP1, ATP6V0B, ATP6V0C, ATP6V0E1, ATP6V1C1, ATP6V1E1, ATP9A, AVIL, B3GNT3, B3GNT5, B4GALT6, BACH1, BACH2, BATF, BATF3, BAZ1A, BAZ2A, BCL2A1, BCL2L1, BCL2L11, BCL2L15, BCL3, BCL6, BCLAF3, BDH1, BEX5, BGN, BHLHE40, BICRA, BICRAL, BIN2, BIN3, BLTP3B, BLZF1, BNIP3, BNIP3L, BRAF, BRD4, BRF2, BRWD3, BST1, BTBD8, BTG1, BTG2, BTG3, BTRC, C12orf75, C16orf54, C1RL, C1orf116, C21orf91, C2orf80, C3orf38, C5orf15, C6orf132, C6orf89, CA4, CA6, CAMK1G, CAPZA1, CARD11, CARD6, CASP4, CASP7, CASS4, CATIP, CAV1, CAVIN1, CBL, CCBE1, CCDC112, CCDC136, CCDC146, CCDC184, CCDC186, CCL14, CCL16, CCL2, CCL24, CCL4, CCL8, CCM2L, CCN1, CCNJL, CCNL1, CCR2, CCR3, CCR5, CCR6, CCRL2, CD14, CD163, CD164, CD207, CD247, CD274, CD28, CD300LB, CD37, CD3E, CD40, CD44, CD47, CD48, CD5, CD53, CD55, CD68, CD69, CD82, CD96, CDA, CDC42EP1, CDC42SE1, CDC6, CDCA7, CDK17, CDKN1A, CDKN2D, CDS2, CELF2, CELSR2, CENPE, CEP120, CEP72, CERS6, CHD1, CHERP, CHIC2, CHLSN, CHML, CHMP2B, CHRM3, CHST11, CHST15, CHSY1, CIPC, CKAP2, CKAP2L, CKS2, CLCN7, CLDN1, CLDN4, CLEC12A, CLEC5A, CLK1, CLK2, CLK3, CLK4, CMIP, CNOT12, CNR2, COL11A2, COL6A3, COP1, CORO2A, COTL1, COX19, COXFA4L3, CPB2, CPD, CPNE2, CPNE5, CPT1A, CREB3L3, CREBBP, CRISPLD2, CRKL, CRTAM, CRTC3, CRYM, CSF1, CSF2RA, CSF3, CSK, CSNK1A1, CSRNP1, CSRP2, CTSF, CTSH, CTSW, CWC22, CXCL16, CYBA, CYBB, CYLD, CYP27B1, CYRIA, CYRIB, CYSTM1, CYTH4, DAAM2, DAPP1, DAZAP2, DCBLD1, DCK, DCSTAMP, DDIT3, DDT, DDX17, DDX39A, DDX3X, DDX41, DDX6, DEDD2, DENND10, DENND11, DENND3, DGCR8, DGKG, DHRS13, DHRS3, DHRS9, DHX8, DIXDC1, DLC1, DLG5, DMP1, DMXL2, DNAJA4, DNAJB12, DNAJB13, DNAJB2, DNAJC25, DNASE1L1, DOK3, DRAM1, DSP, DTX3L, DUSP1, DUSP16, DUSP2, DUSP6, DYNLT1, DYSF, E2F2, E2F3, ECE1, ECM1, EDEM1, EDN1, EFHD2, EGLN3, EGR1, EGR2, EGR3, EHBP1L1, EHD1, EHD3, EIF4G3, ELAPOR1, ELF4, ELL2, ELN, EMB, EMILIN2, EMP3, ENKUR, EOGT, EP300, EPG5, ERO1A, ERO1B, ERP44, ETF1, ETNK1, ETS1, ETS2, ETV3, ETV6, EVI2B, EVPL, EYA3, EZH1, EZH2, F13A1, F2RL1, F5, FAM111A, FAM162A, FAM229B, FAS, FBRS, FBXL5, FBXO38, FCER1A, FCHO2, FEM1C, FES, FFAR2, FGD3, FGD4, FGL2, FGR, FHL3, FIP1L1, FLCN, FLOT2, FMNL1, FMNL3, FNBP4, FNDC3B, FNIP1, FNIP2, FOS, FOSB, FOSL2, FOXO1, FURIN, FYB1, G0S2, GAB3, GABARAPL1, GABRR1, GADD45A, GADD45B, GADD45G, GALNT11, GANC, GAPT, GAREM2, GARIN4, GBP5, GCA, GCH1, GDI1, GDPD1, GGA3, GGT5, GIGYF1, GINS4, GJA1, GLIPR1, GLIPR2, GMFG, GMIP, GNA15, GNAI2, GNAI3, GNAT2, GNG10, GNG2, GNG4, GNG7, GOLGA7, GOSR1, GPAT3, GPAT4, GPATCH3, GPBP1, GPCPD1, GPR108, GPR155, GPR4, GPR65, GPR84, GPRC5A, GPRIN3, GPX3, GRAMD1A, GRB2, GRINA, GRIPAP1, GSAP, GSR, GTF2B, GUCY1B1, GYS1, HBEGF, HCK, HCLS1, HDAC11, HDAC4, HECW2, HELZ, HEPACAM2, HERC1, HES4, HIC1, HIF1A, HIP1R, HIPK3, HIVEP3, HK2, HK3, HLX, HM13, HNRNPH2, HNRNPH3, HNRNPU, HOMEZ, HPS1, HPSE, HRH2, HSDL2, HSH2D, HSPA1B, HSPB8, HTR7, ICAM2, IER2, IER3, IER5, IER5L, IFIH1, IFIT2, IFIT5, IFITM3, IFNAR1, IFNAR2, IFNGR1, IFNGR2, IGF2R, IGHMBP2, IGSF6, IKBKB, IKBKE, IL10, IL10RA, IL12B, IL12RB2, IL13RA1, IL15, IL17RD, IL17REL, IL18, IL18R1, IL18RAP, IL1A, IL1B, IL1R1, IL1RAP, IL22RA2, IL2RA, IL2RG, IL4R, IL6R, IMPG2, INHBA, INHBB, INKA1, IP6K1, IPMK, IQSEC1, IRAK2, IRF1, IRF5, IRF9, IRS2, IRX4, ISG15, ISG20, ISM2, ITGA5, ITGA9, ITGAM, ITGB7, ITK, ITM2C, ITPR1, ITPRIP, JAG1, JAK2, JCAD, JMY, JUN, JUNB, KAT6A, KCND1, KCNJ2, KCNK17, KCNK6, KCNS1, KCNT1, KCTD12, KCTD7, KDM3A, KDM3B, KDM4A, KDM5A, KDM7A, KHNYN, KIAA0513, KIAA1191, KIT, KLF10, KLF7, KLHL22, KLHL8, KLRG1, KMO, KMT2E, KPNA1, KRCC1, KREMEN1, KRT80, KSR1, L1CAM, LAMB3, LAMC2, LAMP1, LAT2, LBH, LCP2, LDAF1, LDHA, LENG8, LFNG, LGR6, LIF, LIMK2, LIPE, LIPM, LITAF, LMNB1, LMO7, LONRF3, LPCAT2, LPCAT4, LPIN2, LRFN1, LRIF1, LRP10, LRRC25, LRRK2, LTB, LTB4R, LTBR, LY6E, LY6G6C, LY96, LYN, LYPD3, LYST, MADD, MAEA, MAFB, MAFF, MAOA, MAP1B, MAP1LC3A, MAP2, MAP3K8, MARCKS, MARVELD2, MB21D2, MBOAT1, MBOAT7, MCEMP1, MCF2L2, MCTP2, ME2, MECP2, MED12L, MED13, MED13L, MED15, MED30, MEF2A, MEF2D, MEFV, MEGF9, METRNL, METTL22, MGAM, MID1IP1, MIEF1, MIER1, MIER3, MIF4GD, MKNK1, MLXIP, MMP14, MMP9, MOB1A, MOB3A, MOB3C, MORC3, MR1, MREG, MS4A1, MS4A7, MS4A8, MSMB, MTDH, MTPAP, MYD88, MYH10, MYLIP, MYNN, MYO1F, MYO9B, MYRFL, MYSM1, N4BP1, NAB1, NABP1, NADK, NAIF1, NAIP, NAPSA, NARF, NCF1, NCF4, NCLN, NCR1, NDEL1, NDFIP2, NDRG2, NDRG4, NECAP1, NECAP2, NEFH, NFAT5, NFE2, NFIL3, NFKB1, NFKB2, NFKBIA, NFKBIB, NHSL2, NIBAN1, NIN, NINJ1, NIPAL4, NIPBL, NLRC4, NLRC5, NLRP1, NLRP12, NLRP3, NMI, NMUR2, NOS2, NOTCH1, NOTCH2, NPPB, NR1H2, NR1H3, NR4A3, NRBF2, NRG1, NRIP1, NRN1, NRROS, NT5C2, NUB1, NUDT7, NYX, OAF, OASL, OCLN, OCSTAMP, OLFM1, OLFM4, OLR1, OPA3, OPTN, ORAI3, OSBPL8, OSCP1, OSM, OSTF1, OSTM1, P2RY14, P4HA1, PAFAH2, PAH, PAIP1, PALLD, PALMD, PAN3, PARD3, PARD6B, PARM1, PARP12, PARP3, PARP9, PCBP1, PCF11, PCMTD1, PDE4B, PDLIM7, PDPN, PEAR1, PELI1, PFKFB4, PGAM1, PGAP2, PGK1, PGM5, PGS1, PHACTR1, PHACTR2, PHF1, PHF12, PHF21A, PIAS1, PID1, PIK3CG, PIK3R1, PIK3R4, PIM1, PIM3, PIP5K1A, PJA2, PKDCC, PKM, PKNOX1, PLA2G5, PLAGL2, PLAU, PLAUR, PLB1, PLBD1, PLBD2, PLEKHA2, PLEKHB2, PLEKHF2, PLEKHO1, PLK3, PLXNA1, PLXNA2, PLXNC1, PM20D2, PNLDC1, PNRC1, PNRC2, PODXL, POLB, POLR2A, POLR2C, POR, POU2F2, PPARD, PPFIBP1, PPM1N, PPP1R12A, PPP1R15A, PPP1R3B, PPP1R3D, PPP4C, PPP6R3, PQBP1, PRDM1, PRDM2, PRDX5, PREX1, PRKAA1, PRKAG3, PRKCD, PROK2, PROM2, PRPF6, PRR5L, PRRC2B, PRSS27, PSD4, PSEN1, PSMA3, PSME3IP1, PSTPIP1, PSTPIP2, PTAFR, PTGS2, PTK2B, PTMS, PTPN1, PTPN12, PTPN2, PTPN5, PTPN6, PTPN9, PTPRE, PTPRR, PTPRT, PTX3, PXK, PXN, PYCARD, QTMAN, RAB20, RAB21, RAB31, RAB32, RAB3GAP1, RAB5A, RAB5C, RAB8A, RAB8B, RAC2, RALB, RAP1B, RAP1GAP2, RAP2C, RAPGEF1, RARA, RARRES1, RASA2, RASGRP2, RASGRP4, RASSF1, RASSF2, RASSF5, RBKS, RBM22, RBM48, RC3H2, RCOR1, REEP2, RELA, REM2, RETN, RFFL, RFLNB, RGS18, RGS19, RGS2, RGS9, RHBDD1, RHBDD2, RHBDF2, RHOG, RHOH, RICTOR, RIDA, RILPL2, RIMOC1, RIN3, RIOK3, RIPK1, RIT1, RLIM, RNASE10, RNASE6, RNASEL, RND3, RNF122, RNF13, RNF139, RNF144B, RNF149, RNF19A, RNF19B, RNF20, RNGTT, ROCK1, RPS6KA1, RRAD, RRP8, RSPRY1, RTL9, RUBCNL, RUFY4, RXFP4, RXRA, RYR1, S100A12, S100A14, S100A2, S100A8, S100A9, S1PR4, SACK1F, SAMD9, SAMSN1, SAT1, SBNO2, SCAF11, SCARB1, SCARF1, SCFD2, SCN2B, SCN4B, SCNN1D, SDC4, SDCBP, SDE2, SDSL, SEC24B, SEC62, SELENOK, SELL, SELPLG, SEMA4A, SEMA4D, SEMA7A, SENP2, SENP7, SERPINE1, SESN2, SEZ6, SF3B1, SGK1, SGPP1, SGSH, SH2D2A, SH2D3C, SH2D4A, SH2D7, SH3BP2, SH3PXD2B, SHD, SHFL, SHOC2, SKAP2, SKIL, SLA, SLAMF6, SLAMF8, SLC11A1, SLC13A3, SLC13A5, SLC15A3, SLC16A12, SLC16A3, SLC16A6, SLC1A5, SLC22A1, SLC22A14, SLC24A3, SLC25A16, SLC25A19, SLC25A33, SLC25A37, SLC26A6, SLC2A1, SLC2A6, SLC2A9, SLC35A2, SLC35A5, SLC40A1, SLC45A4, SLC46A2, SLC46A3, SLC66A2, SLC8A1, SLC8B1, SLCO4A1, SLCO4C1, SLK, SLU7, SMAP2, SMARCA5, SMCR8, SMIM3, SMOC2, SMPDL3A, SMPDL3B, SMUG1, SMURF1, SNAI1, SNAPC1, SNIP1, SNN, SNW1, SNX10, SNX18, SNX2, SNX20, SOAT1, SOBP, SOCS3, SORL1, SP3, SPAG9, SPATA21, SPATC1, SPI1, SPNS3, SPOPL, SPRY2, SRI, SRPK2, SRSF5, ST3GAL3, ST7L, STARD3, STAT2, STAT3, STAT6, STAU1, STBD1, STEAP3, STEAP4, STK10, STK17B, STK38L, STN1, STOM, STRA6, STRA8, STX11, STX2, STX4, STX6, STX7, STXBP5, SUPT6H, SUSD1, SUSD6, SWT1, SYAP1, SYK, SYPL1, SYS1, TAB2, TACC3, TACSTD2, TAGAP, TANK, TAPBPL, TAPT1, TARS1, TASL, TBC1D14, TBC1D23, TBC1D2B, TBC1D8, TBC1D9, TBK1, TBX3, TBXAS1, TC2N, TCAP, TCIRG1, TCN1, TDRD7, TEC, TENT2, TET2, TFB1M, TFE3, TFIP11, TG, TGFA, TGFBI, TGM2, TGOLN2, THBD, THEMIS2, TIAM2, TIMP1, TIMP2, TIMP3, TJAP1, TLE3, TLE4, TLN1, TLR2, TLR4, TMBIM1, TMEM120A, TMEM127, TMEM156, TMEM176A, TMEM184B, TMEM229B, TMEM33, TMEM45B, TMEM50A, TMEM59, TMEM87A, TMF1, TMPRSS3, TMPRSS4, TMSB4X, TNFAIP3, TNFAIP6, TNFRSF18, TNFRSF1A, TNFRSF1B, TNFRSF8, TNFSF14, TNFSF15, TNFSF8, TNFSF9, TNIP1, TNS1, TNS4, TOP1, TOX, TP53RK, TPCN2, TPI1, TPM4, TPST2, TRAF1, TRAF3, TRAF4, TRAF6, TRANK1, TREM1, TRIB1, TRIB2, TRIM25, TRIM38, TRIM46, TRIM56, TRPM2, TRPM6, TSKU, TSPAN2, TSPAN32, TSPO, TTLL1, TXNDC12, TXNIP, TYK2, TYROBP, UAP1, UBA7, UBAP1, UBE2B, UBE2D1, UBE2G1, UBE2H, UBE2L6, UBE2W, UBR1, UBR4, UBR5, UBXN8, UCP2, UFSP2, UGCG, UPB1, UPK2, UPP1, UQCC4, USB1, USP15, USP25, USP26, USP3, USP35, VASP, VAT1L, VCAN, VCPIP1, VDR, VEGFA, VEZF1, VMP1, VNN2, VPS37A, VPS4B, VPS54, VSIR, VSTM1, VWA3B, VWCE, WAPL, WAS, WASF2, WASHC4, WDFY3, WDR26, WDR33, WDR45B, WDR97, WFDC2, WHAMM, WIPF1, WNT11, WSB1, XAF1, XCR1, XKR8, XPO6, XRN1, YIPF4, ZAP70, ZBTB46, ZC3H12A, ZDHHC18, ZDHHC2, ZDHHC7, ZEB2, ZFAND3, ZFP36, ZFP36L1, ZFYVE27, ZFYVE28, ZMIZ1, ZNF143, ZNF148, ZNF200, ZNF263, ZNF276, ZNF292, ZNF326, ZNF385A, ZNF614, ZNF687, ZNF792, ZNF830, ZNF839, ZNFX1, ZRANB3, ZYX

Column: pone.0211773.s001.docx-0-Gene
Caption: cell marker [23–24] in samples collected on D90 by real time quantitative PCR (qPCR) (**S1 Table**)  Genes and primer sequences for purity check of isolated mammary epithelial cells (a). Genes and primer sequences used for validation of RNA-Seq data by qPCR (b).(DOCX)  Click here for additional data file
Genes (6): CSN2, GAPDH, ITGB2, LSP1, SCN2A, UXT

Column: pone.0211773.s001.docx-1-Gene
Genes (10): BDH1, FAS, GAPDH, GPAM, HK2, SLC2A1, SLC2A8, SOS2, UXT, XDH

Column: pone.0211773.s007.xlsx-S7a_Pathways_Kashmiri_cattle-Unnamed_6
Caption: = 0.063 (D15 vs D90) tended towards significance in Kashmiri cattle (Table 7 and **S7 Table**)  Enriched pathways by differentially expressed genes in (a) Kashmiri cattle and (b) Jersey cattle using GO consortium database (PANTHER).(XLSX)  Click here for additional data file
Genes (15): ALDOB, ATF6, CCL4, CD28, CPE, CTNNA1, DAGLA, DPYD, GNAQ, HIF1A, MAPK13, PMVK, PYCR3, RAC3, XDH

Column: pone.0211773.s007.xlsx-S7a_Pathways_Kashmiri_cattle-Unnamed_7
Genes (26): ALDOB, APRT, ARNT, CD3D, CDKN1A, DPYD, DPYSL2, DUSP3, EIF4EBP1, FYN, GAB1, GNA11, GNAQ, HSPA6, IRS1, LPL, MAPK12, MAPK13, MTAP, PBX1, PMVK, PYCR1, RAC3, THRB, TUBB2B, XDH

Column: pone.0211773.s007.xlsx-S7a_Pathways_Kashmiri_cattle-Unnamed_8
Genes (21): ALDOC, ARHGEF28, CD3E, CLTA, COL5A3, CXCL12, DPYD, ERBB2, FADD, GNAQ, HIF1A, LIPH, MAPK12, MAPK13, MTAP, MVK, PLCE1, RAC2, SERPINC1, VWF, XDH

Column: pone.0211773.s007.xlsx-S7a_Pathways_Kashmiri_cattle-Unnamed_9
Genes (15): ARNT, CAPN6, CCR7, CD3E, CTNNA1, ENAH, IL1R1, LAMC2, MAPK13, MVK, PIAS1, PRKD1, RAC2, TP73, VWF

Column: pone.0211773.s007.xlsx-S7a_Pathways_Kashmiri_cattle-Unnamed_10
Genes (16): ARL4D, ASAP1, CD3D, CD79A, CTNND1, DPYD, IRS1, ITGB7, MAPK11, MEF2C, MTAP, NR4A1, NTN4, PHLDB2, SERPINC1, SPRY1

Column: pone.0211773.s007.xlsx-S7a_Pathways_Kashmiri_cattle-Unnamed_11
Genes (11): ARPC1A, CCR7, CDH1, EEF2K, PEBP1, RAC2, RND3, SERPINA1, SERPINC1, SMAD1, XDH

Column: pone.0211773.s007.xlsx-S7a_Pathways_Kashmiri_cattle-Unnamed_12
Genes (9): CD247, CDH1, CLTB, DAB2IP, IL1R1, JUNB, MEF2A, RND3, VWF

Column: pone.0211773.s007.xlsx-S7a_Pathways_Kashmiri_cattle-Unnamed_13
Genes (11): ARHGAP32, ARPC1A, CAPN3, CDH24, FN1, ITGB7, LAT, MAPK11, MEF2A, MRAS, PRKD1

Column: pone.0211773.s007.xlsx-S7a_Pathways_Kashmiri_cattle-Unnamed_14
Genes (11): ARL4A, EGFR, ITGB5, LCK, PARVA, PER1, PRKCZ, RAC2, SERPINC1, SPRY2, TAB2

Column: pone.0211773.s007.xlsx-S7a_Pathways_Kashmiri_cattle-Unnamed_15
Genes (7): ASAP1, CAV1, EGFR, ERBB3, GNA11, MAPK11, SMAD5

Column: pone.0211773.s007.xlsx-S7a_Pathways_Kashmiri_cattle-Unnamed_16
Genes (7): AREG, DOCK1, DYNLL2, ERBB3, FN1, NR4A1, RGS1

Column: pone.0211773.s007.xlsx-S7b_Pathways_Jersey_cattle-Unnamed_6
Genes (41): AMPD3, BIRC2, CAVIN1, CCL4, CDA, CDC25A, CDK5, CXCR4, DPYD, ERBB2, GGPS1, GNAO1, GNAT2, GNG8, GRB7, GTF2B, HACL2, HIF1A, HMGCS1, KAT6B, MAP3K8, MAPK12, MAPK13, MAPK8, MEGF9, MT-ATP6, NIN, NRG1, PHGDH, PIAS2, POR, PPP1CA, PRKCB, RAC3, SAE1, SLC1A1, SMAD4, SP3, TAF9B, TK1, TUBB6

Column: pone.0211773.s007.xlsx-S7b_Pathways_Jersey_cattle-Unnamed_7
Genes (48): CDA, CDH16, CDK5, CREB1, CREB3L1, CXCR4, DPYD, EP300, FDX1, FGG, GNAO1, GNG8, GRB2, GTF2B, HACL2, HIF1A, HMGCR, IL12RB1, ITPR1, JAK2, LIMS2, MAP3K8, MAPK12, MAPK13, MAPK6, MAPK8, MT-CO1, MVK, PHGDH, PIAS2, PIK3CG, PLAU, PMM1, POMC, PRKCB, PSMC6, PTPN1, RAC3, REL, RHOU, SKIL, SOS2, STX11, TAB2, TBPL1, TGFBR3, TK1, VAV2

Column: pone.0211773.s007.xlsx-S7b_Pathways_Jersey_cattle-Unnamed_8
Genes (44): A2M, ATF1, CCRL2, CDC42, CDK5, CPB2, CREB1, CRYAB, CXCR4, CYC1, EGR1, ERBB2, GADD45B, GNAO1, GNAQ, GNG8, GTF2B, IL1R1, JAK1, LYN, MAPK13, MAPK6, MAPK8, MDM2, MMP9, MVK, MYD88, MYH10, PIK3CG, PLAU, PLXNA1, POLR2K, PTEN, SKIL, SMAD4, SOS1, SOS2, TBPL1, TLR4, UBE2G1, VAMP8, VDR, ZAP70, ZFYVE16

Column: pone.0211773.s007.xlsx-S7b_Pathways_Jersey_cattle-Unnamed_9
Genes (46): ARPC5L, ATF1, BIRC2, CCL2, CCL22, CDC42, CDK5, CREB1, CREBBP, CYP27A1, DLC1, EGLN3, F3, FAS, GNAI3, GRB2, HMGCS1, IL2RA, JAK1, MAPK13, MAPK4, MAPK6, MAPK8, MDM2, MMP9, MT-CO1, MVK, PIAS1, PLAU, POLR2F, PPP1CA, PRKCD, PRKCE, PTGER4, RAC2, RELA, SFN, SLC1A1, SOS1, SOS2, TANK, TBPL1, THBD, VAMP2, VAMP8, WNT11

Column: pone.0211773.s007.xlsx-S7b_Pathways_Jersey_cattle-Unnamed_10
Genes (42): ACTR2, ATF1, CBLC, CCR7, CDC42, CREB1, EP300, GGPS1, GNAI3, GNAO1, GTF2A1, HIF1A, HSPA1B, IER3, IRS1, ITPR1, KRAS, MAP3K8, MAPK8, MEF2B, NF1, NFAT5, NFKBIL1, PIK3CG, POLR2F, POR, PPP1CA, PRKCD, PRKCE, PSEN1, PSMC6, REL, SERPINE1, SMAD4, SOS1, SOS2, SSH2, STAT3, STX1B, TBK1, VAMP2, VAMP8

Column: pone.0211773.s007.xlsx-S7b_Pathways_Jersey_cattle-Unnamed_11
Genes (36): BCL2A1, CCL22, CDC42, CELSR2, CREB1, CYP27B1, EPHB3, GNAI3, HIF1A, JAK3, MAP4K5, MAPK4, MAPK6, NFKB1, NFKBIL1, NOS2, PIAS1, PIK3CG, POLR2F, PRKCD, PTEN, PTGS2, RAC2, RAP1B, SIRT1, SKIL, SNIP1, SOS1, SOS2, STX1B, TAF2, THBD, TLR4, TUBB6, VAMP2, VAMP8

Column: pone.0211773.s007.xlsx-S7b_Pathways_Jersey_cattle-Unnamed_12
Genes (37): ACTR2, CCR7, CCRL2, CD3E, CREB1, CRYAB, E2F3, EP300, F3, FADD, GRB2, GTF2B, HIF1A, IL1R1, IL2RA, IRS1, JAK2, KAT2B, MAPK6, NFKB2, PIK3CA, PIK3CG, PLAU, PPP1CB, PREX1, PRKCZ, PXN, RASAL1, SERPINB5, SMAD5, SNAP23, SOS1, SOS2, TANK, TNFAIP3, UBE2G2, VAMP2

Column: pone.0211773.s007.xlsx-S7b_Pathways_Jersey_cattle-Unnamed_13
Genes (29): CCR7, CDC42, CREB1, CREBBP, CRYAB, E2F3, GNAI3, GNAQ, GNG8, GRB2, GTF2A1, HSPB1, IFNGR1, JAK2, LTA, MAP3K7, MAPK6, MDM2, PIK3CG, POLR2C, PPP1CC, PTGS2, RAP1B, RB1, RELA, RHOG, SERPINE1, SFN, TBK1

Column: pone.0211773.s007.xlsx-S7b_Pathways_Jersey_cattle-Unnamed_14
Genes (25): CDC42, CDK5, CREB1, CREBBP, F3, GP1BB, GRB2, HIF1A, HSPB1, KRAS, MYH10, NFKB1, NRAS, PRKCD, PRKCZ, PTGS2, RAC2, RAP1B, RASA2, REL, RYR1, SNAP23, SOS1, STAT3, UBE2D1

Column: pone.0211773.s007.xlsx-S7b_Pathways_Jersey_cattle-Unnamed_15
Genes (28): BMPR2, CCR7, EP300, FOXO3, GAB3, HSPA1B, IL10RA, ITGA9, LYN, NFKB1, NFKB2, NRAS, PAK2, PIK3CG, PLAU, POLR2L, PPP1CB, PRKCD, PTEN, PTPRC, RPS6, STAT3, TAB2, TNFAIP3, TRADD, TRAF6, UBA6, VEGFA

Column: pone.0211773.s007.xlsx-S7b_Pathways_Jersey_cattle-Unnamed_16
Genes (25): BCL2A1, CDC42, CREB1, CREBBP, DAB2IP, EP300, FAS, GRB2, IL13RA1, ITPR2, KRAS, MAP3K7, MAP4K5, NFAT5, NFKB2, PIK3CA, PPP1CC, PXN, RASA2, RBPJ, RELA, RPS6, TGFBR1, TRAF6, UBE2G2

Column: pone.0211773.s007.xlsx-S7b_Pathways_Jersey_cattle-Unnamed_17
Genes (22): BIRC3, CCR2, DCP1A, DUSP1, ENDOG, FOSB, GRB2, LCK, NFKB2, PAK2, PIK3R5, POLR2L, PRKCZ, PTEN, PTGER2, PTGS2, RAC2, REL, RPS6, STAT3, UBE2D3, VEGFA

Column: pone.0211773.s007.xlsx-S7b_Pathways_Jersey_cattle-Unnamed_18
Genes (25): ARHGAP15, CDC42, CREBBP, EP300, FAS, FRS2, GNAI3, GRB2, HBEGF, ITPR1, JAK3, JUNB, KRAS, LTC4S, MAP3K1, MEF2B, MKNK1, NFKB2, PAK4, PRKCB, PSMD12, RAC2, RPS6, SERPINE1, TNF

Column: pone.0211773.s007.xlsx-S7b_Pathways_Jersey_cattle-Unnamed_19
Genes (17): CDC42, EP300, FADD, FOSB, GNAO1, HUWE1, KRAS, LYN, MAP3K1, MAP3K7, MEF2D, PIK3CA, PRKCE, PTEN, STAT3, VAV3, VEGFA

Column: pone.0211773.s007.xlsx-S7b_Pathways_Jersey_cattle-Unnamed_20
Genes (18): CCL20, CCL8, CD3E, IL4R, ITPR1, JAK3, KRAS, LTA, MAP3K1, MEF2A, NRAS, PIK3R5, PRKAA1, PTGS2, PXN, RELA, ROCK1, TLR2

Column: pone.0211773.s007.xlsx-S7b_Pathways_Jersey_cattle-Unnamed_21
Genes (18): ACVR1B, CCL5, CD19, CREB1, CREBBP, GRB2, IL36A, KRAS, NFKB2, NOS2, PAK2, PIK3CA, PRKCZ, PXN, RAC2, STAT3, TRAF6, VAV3

Column: pone.0211773.s007.xlsx-S7b_Pathways_Jersey_cattle-Unnamed_22
Genes (14): CREB1, CREBBP, EIF4E, INHBA, ITPR2, LCP2, MAP3K1, PTGS2, RAP1A, REL, ROCK1, SMAD4, TLR2, VAV1

Column: pone.0211773.s007.xlsx-S7b_Pathways_Jersey_cattle-Unnamed_23
Genes (13): BAD, CCL8, CHUK, ETV3, GNAI3, IL10RA, MAP3K1, NR3C1, NRAS, PXN, SMAD4, STAT3, VAV1

Column: pone.0211773.s007.xlsx-S7b_Pathways_Jersey_cattle-Unnamed_24
Genes (15): AREG, CREB1, GNAO1, HSPB1, IL6R, ITPR1, LAMB3, MYH10, NFKB1, NRAS, PRKAA1, PTGS2, PTPRC, SERPINE1, TNFRSF1A

Column: pone.0211773.s007.xlsx-S7b_Pathways_Jersey_cattle-Unnamed_25
Genes (13): BIRC2, CBL, CHUK, CREBBP, ELF3, IRAK4, ITPR1, PTGS2, PTPRC, SMAD5, STAT3, TYK2, VCL

Column: pone.0211773.s007.xlsx-S7b_Pathways_Jersey_cattle-Unnamed_26
Genes (11): EREG, HBEGF, HIF1A, LAT, MAP3K7, MKNK1, NRAS, PTEN, PXN, STAT3, TRAF6

Column: pone.0211773.s007.xlsx-S7b_Pathways_Jersey_cattle-Unnamed_27
Genes (11): ATF3, BIRC3, CHUK, JAK2, LTA, MAP3K7, NRAS, PIK3CA, PTGS2, PTPN12, STAT3

Column: pone.0211773.s007.xlsx-S7b_Pathways_Jersey_cattle-Unnamed_28
Genes (10): ASAP1, CCR5, ELF4, FOXO3, ITPR2, JAK2, NFKB1, NRAS, PXN, STAT3

Column: pone.0211773.s007.xlsx-S7b_Pathways_Jersey_cattle-Unnamed_29
Genes (11): BCL3, CREB1, F3, FOS, HSPB1, ITGA9, NRAS, PIK3CA, PRKCZ, VAV3, ZEB1

Column: pone.0211773.s007.xlsx-S7b_Pathways_Jersey_cattle-Unnamed_30
Genes (9): ASAP1, BIRC2, CHUK, ITPR1, LTA, LTC4S, NFKB1, PIK3R6, PRKCB

Column: pone.0211773.s007.xlsx-S7b_Pathways_Jersey_cattle-Unnamed_31
Genes (8): FOS, GAB3, GNAI3, MAP3K1, MAP4K4, PIK3CA, PTGS2, STAT3

Column: pone.0211773.s007.xlsx-S7b_Pathways_Jersey_cattle-Unnamed_32
Genes (9): CRK, FAS, FOS, PTGS2, PXN, TNFRSF1A, TRAF6, VAV1, VEGFA

Column: pone.0211773.s007.xlsx-S7b_Pathways_Jersey_cattle-Unnamed_33
Genes (9): CRK, ELMO1, ITPR2, MKNK1, NAB1, NFKB1, PIK3CA, PPP6C, STAT3

Column: pone.0211773.s007.xlsx-S7b_Pathways_Jersey_cattle-Unnamed_34
Genes (9): ELF2, FOS, FOXO3, KAT2B, NFKB1, NFKB2, PAK2, PIK3CA, RAP2C

Column: pone.0211773.s007.xlsx-S7b_Pathways_Jersey_cattle-Unnamed_35
Genes (6): BIRC3, BMPR2, MAP2K5, NRAS, PIK3R5, PRKCB

Column: pone.0211773.s007.xlsx-S7b_Pathways_Jersey_cattle-Unnamed_36
Genes (6): ERG, GNAQ, HBEGF, NFKB2, PTEN, TNF

Column: pone.0211773.s007.xlsx-S7b_Pathways_Jersey_cattle-Unnamed_37
Genes (6): CDK7, FOS, ITPR1, JUNB, MEF2D, PRKCB

Column: pone.0211773.s007.xlsx-S7b_Pathways_Jersey_cattle-Unnamed_38
Genes (5): BCL2L11, CCL4, CHUK, CREB1, VCL
